Paper: PMC8569131
Source: Rummagene, which extracts columns of genes from supplementary tables. Genes are given as human symbols even where the study used another organism, and not in the table's order.

Column: Table_4.XLSX-Protein_quant-Unnamed_2
Caption: we have found 1,147 differential proteins, 907, of which were quantifiable (as shown in **Supplementary Table 4**)  Identified_information  Click here for additional data file
Genes (1103): KIF3C, CAPN6, BIRC6, CTSS, HBB, MECOM, NPC2, VWF, CDH2, GLIPR2, RIPOR1, KIF7, LAMB3, S1PR3, CSF1R, SACS, HABP2, CD248, CMBL, PSMB6, PGBD1, SEMA7A, GP1BA, IGFBP6, CRP, CD59, CTSA, C8G, TNIK, BPIFA2, MYH2, ABI3BP, VIM, MYH15, PSMB1, ADH1A, CYP3A5, POSTN, PRPF18, CROCC, CLSTN1, DOCK10, INA, C4A, COL6A2, FTL, ICAM2, CFD, RBMS2, CSTA, CFHR3, PGLYRP2, STAB1, PDGFRB, MAN1A1, PARK7, RSU1, TNNC2, DENND2A, GANAB, GGH, SPP2, KALRN, SRGN, HNRNPF, C1orf105, MARK1, RRM1, GC, NMS, IPO5, ENPP2, ST6GAL2, APMAP, PLCB2, BCLAF3, SYNGAP1, PRIM1, COL5A2, GNAS, PTPRJ, CACNA2D1, SORBS1, MAPK8IP3, APOL1, SYCP1, AK1, TNNT3, NT5C3A, FGL1, DOT1L, CBLN4, FLNC, PCYOX1, TF, LATS2, TEK, EXOC1, IGFBP3, NPAT, CFP, DSC1, ORC2, FSAF1, HLA-A, ITGB1, RARRES2, CD163, CTSZ, TKT, DSP, NOTCH3, ISLR, PSMB3, ANXA3, GALNT2, SH3BGRL3, ROBO4, CENPQ, ADAMTSL2, MEGF9, KRT33B, PRDM1, SFTPB, PROZ, TTN, DBH, DLG4, LBP, SLC4A1, RAI14, VASN, SERPINA7, CHMP2B, SERPINF1, ZNF280C, TAS2R14, CRELD1, IGFBP7, MGP, PDLIM1, ALB, THBS4, TREML1, REG1A, ANXA2, RNF6, SMPDL3A, CTNNA2, ARMH4, CCDC136, SELL, HSPA8, RAB18, WIPF3, UBE2V2, UGP2, KRT5, GALNT4, TAF9, APOH, BLTP2, RBM44, PYGM, MAB21L3, DHX8, EFEMP1, C1QB, ZFAND4, FCRL5, ZNF292, SERPINC1, HSP90AB1, CTSB, NAT10, CKM, FETUB, CARD8, SCRIB, CALR, CFAP298, CADM1, ANTXR2, LSAMP, A2M, GBP6, C1QTNF3, MYH3, NAA35, MASP1, VTN, CTSG, LNP1, SERPINB1, PCSK6, ATRN, MCM9, ENO3, CHMP2A, S100A1, FCGBP, PEBP1, ADAMTS13, CTSH, H2BC14, BRCA2, FGA, RAB10, SNED1, HRNR, FUCA2, TFPI, CCDC178, FBN1, TIMP1, MCAM, RNH1, COL18A1, ARHGAP44, SERPINF2, PGK1, PSMB5, UBE2N, ATP1A3, MRC2, H2BC13, CRYAB, KRT2, KRT6B, C6, ABAT, NCOA3, MERTK, TGM3, MET, PON1, AGPS, F7, FGFR1, CR2, LMO7, LRRC63, AIFM3, CADPS2, FCN3, MRC1, FBLN5, APEH, SERPINA5, ZNF558, PEPD, SNX7, MASP2, CTSD, PKDREJ, CATSPERB, PDE4DIP, SAA4, LGALS7, CHSY3, SERPINA6, PRG2, THBS3, COLEC11, GRN, WNK1, PLA2G7, PSMA3, UPF2, SPATA6, ATP5F1A, KRT19, SDC4, TRAF4, SELENBP1, PKHD1, HINT1, PPP4R2, ITIH2, RPS6KA3, DGKG, KCNN3, SULT1C2, FN1, TPO, CDH1, NSMCE4A, LOC102723407, CLEC3B, ZG16B, HPR, TRIM35, APOB, SIRPB1, S100A9, CCDC137, AHSG, EFHD2, H4C1, PCDHA10, COL6A1, C3, PRSS27, DSG2, FANCD2, CACNA1D, KRT75, LPA, PSMB7, PLXND1, APOF, LSM12, CRISP3, FGL2, PRDX5, S100A4, MYH11, HP, LYZ, CNTFR, CCDC87, ATP6V1E2, KIF20B, IGFBP2, DPM3, VCAN, HDAC2, GALNT3, SEC63, COLEC10, ENO1, SEC16A, GTF2B, PROCR, GPNMB, NBAS, APOC3, JUP, CARD6, ATP7B, APOD, FGFR4, DNA2, CYP24A1, LUM, CPN2, PTGDS, COL6A3, PCDHB1, LMAN1, ADAMDEC1, SHANK1, SART1, CTSL, SERPINA4, TPM4, SEMA4B, CKB, C1R, KRT71, TUBA4A, ANPEP, SERPINA10, CD84, CCAR2, SNX9, MYL2, PEAR1, PPIA, HNRNPR, MMP9, CTBS, CCDC69, KRT13, FUCA1, FLG, CST6, PPIAL4F, CETP, ECM1, NCAM1, PHF20, SLC25A35, ADSS1, INHBC, MTUS1, ROPN1L, SOD1, IGF1, KRT4, GRIN1, DNAH3, GSTO1, SERPING1, LDHB, PECAM1, PRDX6, GTF2F2, RECK, PLS3, EPHA2, KLKB1, FCHSD2, PF4, TFDP3, IGF2R, FHL3, P4HB, PALS1, F13A1, TTC14, FAM117B, ETFA, LMNA, GDI2, TUT1, GSN, CALM3, TNXB, SERPINA11, NRP1, LRRC49, ANXA1, PLCB4, COL3A1, HYOU1, C8A, RBBP8, LCN2, S100A7, MED27, HYDIN, VDAC2, IDH2, CD5L, BCAM, COTL1, CPQ, MYH7, NUCLEOLIN, BTD, CILP2, ITLN1, ZNF782, CHRDL2, ELANE, AKAP12, SPINK5, CAMP, CTSV, CFHR1, PRSS2, AHNAK, TUBB3, ANGPT4, DPT, UMOD, RSL1D1, CXXC5, CA2, PSMA4, CDH5, PCNT, CPXM2, KRT16, CFHR4, EPB41L4A, TAGLN2, CNTN4, SPTB, MYH9, B3GNT2, DRD2, PFN1, FGB, FABP1, PKM, MAOA, ANGPTL3, KRT76, SNCA, APOC1, TNNC1, EDRF1, CLRN3, CCL14, PLTP, EFEMP2, MROH1, P2RX5, GOT1, EXTL2, KRT32, USP14, SPTAN1, CHL1, PROC, TGOLN2, AGT, ANKS6, DSC3, ZBED1, HGS, ZNF784, MANF, FAH, AFM, GNPTG, MYO5B, TRAK2, KRT14, SOD2, UBA52, SSR1, CDC37, ITPRID2, TXNDC5, PEBP4, UBE2L5, CLU, IL1R2, DSC2, GPX3, COL4A2, FABP5, CASP14, SVEP1, LTBP1, SUPV3L1, CCDC121, MB, ZNF35, TCHH, SAA2, OR52B6, PLEK, CWF19L1, ICAM1, UQCRC1, APOA2, POLK, EPHA4, HPD, ORM1, ALDOB, PVR, NOS2, WSB2, TCN1, CPB2, FSTL1, TRIM33, APOA5, LAMP2, LRBA, CPN1, MBL2, CSF1, APOC4, NUCB1, YWHAG, PPBP, TPM3, RAD51AP2, SUSD5, GOLM2, CNTN3, ANKRD13D, PTPRM, A1BG, SUCLG2, C8B, BUD23, CD93, KRT6A, ERAP1, CORO1A, PRDX2, IL18BP, NDUFB10, OSTN, AZGP1, CNTN1, CALML3, FCHSD1, HPCA, GK5, ADRB1, ACO2, LGALSL, AGA, CA6, F11, HSPB1, ADA2, ALDH1A1, LTF, SEMA4C, MYOC, SSC5D, ERCC6L2, TIE1, TGFBR3, TGFB1, SPATA45, F10, TELO2, COL19A1, JADE2, F5, DNAJC28, LYPD3, PTPRS, SAA1, GAPDH, RBFA, PVRIG, KRT3, LMAN2, C4B, PRDM2, SPON1, OSMR, C1RL, SFN, CFHR2, SLC38A10, GSR, ENG, ZGRF1, NOTCH1, PARVB, TPI1, MBD3L2B, LYVE1, L1CAM, KRT9, HSPA6, FCN1, FBLN1, DEFA3, GPT, SPARC, B2M, NRP2, SERPIND1, MRPL24, LTN1, CD58, EXPH5, H2AC14, AHSP, RAN, HLA-B, TYMP, KIT, IGDCC4, FAP, C2, DCD, PLXDC2, TMEM131L, ASGR2, RAD23A, VCL, CST3, ACTB, SLC11A2, EPPK1, SCGB1A1, CPAP, BIN3, PSMA7, TALDO1, LAMP1, PRH1, POP4, FAM20C, FABP4, KRT20, STXBP5, ABCF1, APOM, ITIH4, WDR1, PET117, IL6R, F9, RTN4RL2, ADGRG6, IGFBP5, ZNF676, CAP1, SDC1, TUBA1B, ARPC2, ERAP2, KIF27, DUSP15, SECISBP2L, HRG, AXL, MSH6, ZMYM4, PLEC, NME1, LRP1, GKN1, HBD, MYO5C, CLIC1, ARHGDIA, AOC3, TPM2, BST1, TTR, CCDC68, RNASE4, KRT77, SYNJ2BP, GLB1L3, SERPINA1, MDFI, DPEP2, SASS6, C5, NEO1, CD99, COL1A1, PCK2, ATF6, CFL1, LCAT, SERPINA3, MINPP1, CCDC3, PARP6, ALCAM, SCML2, CHMP4A, F2, RBM33, VCAM1, SMCO1, PRG4, DAG1, KDM5B, PPIB, ART3, IGFALS, CRHBP, GGCT, CCDC180, GFY, PRB3, TFRC, ORM2, MAGED4, KRT80, PDE5A, TRPV3, PLXNB2, ICAM3, TLN1, GAS2L2, NME2, FLNA, HBG2, PRCP, FCER2, CFB, ALPL, CILP, MSN, KIAA1671, BDP1, KIF4A, RPS5, TNC, ZNF507, GPI, PCLO, GP5, TRIML1, CUL9, CD55, ALDOC, C7, MDH1, MSTN, BPGM, NSD1, QSOX1, EIF2AK4, MMRN2, CHEK1, MYL1, FGG, LDHA, DKK3, CRTAC1, CAT, PAM, TDRD7, HSP90B1, INHBE, MEGF8, FCGR3B, RNASE1, HNRNPA2B1, ONECUT1, NPR2, KRT17, VNN1, DIAPH3, EGFR, ATP2A1, SBSN, BMP1, ART4, LSR, LDLR, PRNP, PGD, YWHAZ, UBN1, PROS1, MYH1, PODXL, F12, CFAP53, POLN, POF1B, PTPRG, IL1RAP, ANGPTL6, HSPA5, APOC2, TMEM260, FILIP1L, RIBC2, ITIH3, TRPV6, KIF25, HPX, SLC25A33, ITIH1, PMFBP1, NIPBL, SRL, ZYX, CD14, BLVRB, CCDC81, MORF4L1, SFI1, KNG1, CSPG4, WASHC5, KRT10, NRCAM, NLRP14, CP, CNTNAP3, ADAMTS17, CAMK2A, C9, AHCY, ACY1, SIRPA, PLG, PGAM1, DES, PCOLCE, PRDX1, NFE2L2, SPTA1, MDH2, ATAD3C, BASP1, GPLD1, PSMA5, CFL2, CD109, ACE, ERCC3, TNNT1, KRT78, FAHD2A, ACIN1, FLG2, PRKAA1, TARBP1, MEPE, ATF6B, C1QC, VCP, ACTG1, APCS, CLEC12A, ACTG2, PRKCSH, IK, FKBP1A, TXN, LAMC1, FEZ1, ARL9, UBE2L3, DSG1, IDH1, ENPEP, HSP90AA1, UBE2V1, STIP1, CA3, OGN, FRY, UBR1, COMP, PI16, SPARCL1, SH3BGRL, IFNAR1, AMY1A, LILRA2, OLFM1, CLGN, SLPI, FBXW10B, PZP, HRAS, WFDC3, SOD3, HEG1, GBF1, CNDP1, NALCN, ADGRG2, ARG1, NCAM2, LAMA2, ALAD, MYL11, CDH13, RSBN1, ZNF730, MPO, MANSC1, NUCKS1, SHBG, TOR3A, NEB, CALU, PPFIBP1, SMARCA2, RPS6KA1, IL6ST, PTPRF, CRH, PSAP, TBC1D8B, OAF, MIB1, YWHAB, ADGRF5, ZEB2, SUSD2, CAST, HBA1, CALML5, AMBP, H6PD, LGALS3BP, GJA1, ALDOA, CHGA, S100A8, LCP1, CFI, PATE3, TEX13A, C1S, KRT6C, BCHE, CFAP47, KRT1, TFEB, MBD5, TCN2, MAN2A1, IRF2BPL, C1QA, BMP2K, ATP5F1B, LRG1, ADAMTSL4, NENF, SYNRG, CD44, CFH, PFDN2, ICOSLG, CDHR2, C4BPB, REG1B, PF4V1, RBP4, B4GAT1, CCDC40, RNF214, HEXB, IGFBP1, TIMP2, MACF1, HGFAC, ACTN1, ITGA2B, CA1, FUT9, HSPG2, LTA4H, MUC5B, COPS7A, GOLM1, TGFBI, YWHAE, GSTCD, CDHR5, GDI1, FCN2, EPHA1, MMRN1, RAP1A, SELENOP, PON3, CEP290, CHI3L1, FLT4, SPATA1, CCNT2, CPLX1, MSLN, CFHR5, PNP, OIT3, C4BPA, CHGB, IGF2, MMP2, OMD, TTC28, LAMB1, SELP, PTN, ITGA2, GSS, SETBP1, TMSB4X, C16orf46, ADIPOQ, DNM1L, APOA1, CEP95, NID1, PCSK9, FTH1, HSPA1B, ANK1, JCHAIN, RYR2, BLMH, TAFA1, DPP4, ANG, NEK1, DKC1, RIF1, XPA, KIF5C, APOA4, AMY2B, NOTCH2, AKR1A1, UGT2B28, IGFBP4, NAV3, PTPRZ1, ARHGDIB, SLC3A2, CHAD, MST1, PDIA3, BIN2, THBS1, APOE, PAX3, CTNND1, CTSF, ANXA5, FYRD1, VSIG4, PIP
